Paper: PMC12086429
Gene lists read by software from the paper's tables and supplementary files (Rummagene). Names were converted to human gene symbols, whatever the organism studied; row order is not kept.

Column: DataSheet1.docx-0-Primers
Genes (8): FGFR1, ANGPTL4, AKT1, MMP9, MMP2, SIRT3, PTGS2, EGFR
